Paper: PMC3688875
Source: Rummagene, which extracts columns of genes from supplementary tables. Genes are given as human symbols even where the study used another organism, and not in the table's order.

Column: pone.0066307.s002.txt--GeneName
Caption: a fold-change (FC) ≥1.4 in either direction (up-regulation or down-regulation) were prioritized (tables S1, **S2**)  p31-43 vs. MED-CTL differentially expressed probes. (TXT)  Click here for additional data file
Genes (136): C11orf24, MIDN, GOT2, TBC1D16, FGF10, PRDM1, OR10H2, MID1IP1, OPALIN, PDE6D, TBCD, ZNF418, SLC17A7, PLEKHA4, HCRT, MESP1, UQCC2, TRPA1, RPLP0, TEX10, KRT14, EARS2, TNS2, RHOA, CALHM5, BTN2A1, INSM1, CNFN, CX3CL1, SLC18A3, GPR31, FBXL12, PISD, PTPN3, PTPN11, NEFL, ETFB, CASKIN2, SAMM50, CTSE, GNG8, HK1, NUBPL, TULP3, ANKAR, MYC, TCF7, PEPD, NOTCH4, ADRA1D, RAB1A, RPS6KC1, TRAPPC12, SV2B, RALY, LCE2C, SLC23A3, DHH, TRIM14, WDR31, DNAAF5, SMARCD1, ECSIT, PARK7, C20orf141, MYOZ3, MRTFA, OTOS, PPCS, WDR20, MRPL57, CPLX2, IFT56, TRIM68, ZSWIM3, RPL3, KLF14, EP400, THOC7, ADGRB1, SFTPC, FOLR2, PCNA, TXNDC5, CHGA, TRABD, EVL, THAP8, CALR, PSMC3, LHB, H3-3B, MUC2, ETS2, UBE2F, TMC8, CRLS1, TBC1D2, NOP53, SNX19, DYRK1B, MMP9, CLBA1, IL17B, CCDC167, SLC25A6, CASP6, EIF2AK4, RNF10, CCDC32, ARID5A, TP73, ODF4, RELA, INPP5B, ATP5F1A, GAPDH, HRH2, TADA2A, SLAMF9, MPST, SEC16B, ALPG, JAK3, OR5V1, KRTAP2-1, AP2A2, DENND2D, SRP9, USP4, LIPG, DNAI2, MOS, CACNG8, ADAMTS13, COX5A

Column: pone.0066307.s004.txt--GeneName
Caption: (FC) ≥1.4 in either direction (up-regulation or down-regulation) were prioritized (tables S1, S2, S3, **S4**)  PT vs. MED-CTL differentially expressed probes. (TXT)  Click here for additional data file
Genes (1114): ECSIT, NUF2, XK, STRIP2, IL6, NDC80, VPS26C, EGR4, THSD1, LIN9, TMCC2, PLEKHA4, MSANTD3, ZSCAN16, ZNF613, C21orf91, ZNF268, EXOC1, BIN1, ULK3, ARHGEF3, ABCD4, MTNAP1, PLEKHJ1, TRAF4, GPRC5A, TMEM80, CLDN4, PMS2, SLC6A8, NRN1L, DCUN1D3, PTGER2, DOK7, PPME1, ZNF586, GAD1, PDE6D, EZH2, IRF5, SFR1, HIVEP1, DCPS, AJUBA, ZNF283, HPS4, WWP2, ITPRIPL1, DHODH, CDKN1A, DNAJB6, LIPG, OGDH, BDNF, MBOAT7, IRAK1BP1, RIBC1, ARID1A, TSLIG1, DUSP10, FLNB, ADGRG5, ZNF572, MMP9, C12orf60, NR1D1, MYLK2, NEDD4L, SNAPIN, TARS2, RASSF8, RAB31, APOA5, TERT, FKRP, AVPI1, TTL, CLDN3, RPL28, ZNF433, KRIT1, MKNK2, WNT11, SLC32A1, NLRX1, PRSS16, SPIRE1, MLLT6, SAXO6, ZNF623, PSMC3IP, UBTF, ZNF266, LSG1, DNAI2, RRM2, ITPR1, C9orf85, ZSCAN25, RINT1, MAPT, ZNF668, TRIM11, HMGXB4, EIF4A2, TMEM102, NID2, MNT, SLC38A12, METRNL, THAP11, SSC4D, NPHP1, KBTBD4, RAB33A, TMEM129, LHX6, CCDC171, CEACAM1, KDM5B, POLR3H, PLEKHO2, ZNF341, C2CD2, MOAP1, ZFP69B, SPRYD7, DUSP2, ARL4A, ERLIN2, ZNF8, NR3C1, RPL9, GZF1, TADA2A, ATF3, ZSCAN21, ELAVL1, MFSD2A, TIMELESS, ZNF18, TRAPPC12, SLC66A2, BRPF3, RGS2, NXF1, MRPL15, NR2F2, UBE2G1, SLC18A3, RC3H2, NOXO1, LIG1, SIRT1, TRIM68, HSPA6, PALM, MRPL35, KALRN, SMIM7, IKBKB, CEP152, CAMTA1, ZNF197, WNT1, TRIM15, FAM20B, UBE2F, PITPNM2, IFTAP, ZNF556, USP6, RNF10, RAD50, LGSN, CD36, BTG1, PTPRD, PPARD, SLC45A4, VTI1B, BTG2, CDC34, HYAL1, CAMSAP1, PIP4K2A, PGAP4, FSTL3, SEC14L2, GPR31, STK36, RCN1, SLTM, BKGD, FANCC, NUDT19, ISM1, C17orf75, ITPK1, HENMT1, CCDC15, SLC2A4RG, POLQ, STOX1, CRY2, TFEB, METTL27, DEDD2, CDCA7, SLCO4A1, SLC35E1, TACO1, CASC3, SH2D4A, NSFL1C, KMT5B, MAG, CLK2, CTTNBP2, WDR3, PTPN14, UAP1L1, YAF2, TMEM139, NFE2L2, NOP53, ZNF425, NEK4, IL4I1, JOSD1, CRABP2, IRF6, ZBTB11, THAP2, DCHS1, VRTN, NOCT, NEK8, KCTD17, ZNF232, HEXIM2, AKAP10, DET1, GDA, DLX4, NAB2, SNAPC5, PHYHIPL, SLC25A6, PANK2, ARHGEF5, PTGS2, BIK, TEFM, PRSS22, IFT38, CDC42, PGPEP1, CDC16, STX5, ARMC7, ARL5B, LSS, CNKSR3, RABEP2, CTDSP1, PPP1R13B, LMBR1L, SYNJ1, MMAB, SPDYE1, CACNA2D4, KDM8, BAG3, POLR3B, SLC30A1, HOXC13, KLF9, GATM, PGF, TLCD5, BHLHA15, SETD4, ZBTB3, ANKRD27, SNRPC, DNAJC13, P2RX5, C1orf116, DCAF8, HOXB2, KBTBD7, ASPHD2, FER, RHNO1, AFF4, NEK1, CRTC2, DLG2, CKMT2, ARHGAP28, VPS33B, CENPC, NECTIN3, MAFG, INTU, LIN28B, BHLHE40, LMBRD2, TPST1, SLC41A1, SFMBT1, ADORA2B, PCBD2, NDUFAF5, TUBGCP3, ENAH, TAB1, PTPRH, KLF2, MTIF2, HINFP, CDC42EP2, TIGD6, CDH6, KCNG3, ARRDC2, SLF2, AGPAT4, CDT1, HNF1B, MINDY3, ADARB1, NAT10, FZD1, VXN, ZNF552, ZBTB39, CBL, UGCG, RNF26, LRRC73, MGME1, GOT2, ATG101, GNL3L, CRBN, KIAA0513, VPS37B, FKBPL, RAP1GAP, INTS7, TIPARP, TFEC, APLN, NFKBIE, ZDHHC17, UBE2W, GTPBP1, ICAM3, CCRL2, SLC2A8, WDR20, FAN1, FGFRL1, PPA2, PRX, SLC35G2, ZNF496, PLK3, EOLA2, TEX10, ZNF502, RNF186, NACC2, TXNRD2, KCNK6, KIF3C, HMG20A, BICD2, AGMAT, BBX, FGFBP3, CKAP2L, CC2D1A, RSPH3, SLC24A1, SPTLC3, ZBTB7A, CPSF4, PRKCQ, MYOZ3, NUDT2, GAPDHS, POP4, DHX35, PRKCD, EPB41L1, AARS2, TMEM151A, DPH5, EMP1, SSTR2, LRRC8E, SMURF1, PDXK, ZNF296, USP3, SYTL5, ADM2, ELF3, EMC1, POLI, GABPB2, CCL20, SCAF8, POLD3, TCEAL6, TBC1D10A, SHB, ATP6V1G2, NUBPL, SLCO2B1, LRR1, ZMYM1, GAPVD1, FBXL15, ZNF688, FCHSD2, ANKS1A, SMC6, CASP8, ANKRD6, DMXL1, TWF2, TBC1D16, TMEM39A, CDKN2D, PPFIA3, KIAA0753, CCDC177, IQCK, FBXL12, RNF115, CAMKV, KRTAP2-4, LURAP1, CORT, TENT5B, PLA2G15, NPAS1, PRIM1, FOXF2, NMRK1, CAPS, KCTD5, LONP2, MAFK, DCP1A, DTYMK, RNF32, CXCL3, RRAD, KLHL18, NCOA7, RPS6KB1, MARVELD1, ZFX, CCDC90B, AMOTL1, ZYX, INSIG1, ZNF488, ANKRD49, COL4A5, SUFU, WDR73, LRRC57, SGTB, OGT, GTPBP8, ZFAND2B, FAM217B, FBXO31, ZCCHC4, LTBP4, YEATS2, TRPA1, TRIB1, ZGPAT, ELMO2, KCTD20, KLF13, FASTK, HMOX2, NEK3, NR4A1, FRMD4A, THEMIS2, OSBPL6, CHAF1B, PTPN3, ZCCHC14, ZKSCAN2, PACC1, RRN3, TNFRSF11B, PRKAA1, TADA1, PLEKHH3, KCTD14, ZMYND15, TPST2, COX5A, CREB3L4, BTN2A2, SLC25A23, BTG3, HKDC1, DNAAF5, ARL14EP, GNB1L, BAD, CIRBP, PPIP5K1, GCNT4, PHF13, SIM2, BTNL3, KCNE3, PTGR3, MNX1, XYLT1, ZNF619, ZNF609, ZFY, MAFF, WWTR1, PAPOLA, HTRA2, COX6B2, HSPA2, ZNF518A, SLC25A28, ZNF536, FAM135A, CEP63, JRK, SLC25A29, CEP57, IP6K1, RCCD1, PPP1R9B, ZNF500, FBXO8, LONRF3, ASB8, FAM114A2, TXNDC5, C1orf210, ERMARD, PDLIM5, SETDB2, DCAF4, TMEM52, WDR75, AASDH, CPB2, DNTTIP1, GLS, NFYB, VPS4A, ERRFI1, RPS14, ZNF597, STPG1, ADAMTS13, HIP1, PRRT3, LMTK1, SH3PXD2A, DZANK1, KCTD10, BCL2L10, PROC, PRRX2, TNS4, MICA, ZFP36, CPO, RAB36, ETV5, CDR2L, MAP3K6, ZNF700, CIT, KLHDC8B, CGAS, ELOVL3, ZNF202, HP1BP3, RXRB, TNFRSF21, KLHL42, GABPA, STK11IP, RFX7, RIC8A, ZNF22, C9orf43, SLC4A1AP, GRAMD1C, AKIP1, DNMT3A, MCL1, LRP10, B4GALT5, SOWAHA, C8orf58, USP32, HIP1R, USP16, FERMT3, CLIP2, DLX2, ETS2, BMP2, LHX2, FOSL1, PI4K2A, SHCBP1, SMG8, BMPR2, ZNF112, PMAIP1, MYNN, NAGK, CAMLG, FYB2, RPL22, HCFC2, EXO5, PMEPA1, MOB3C, AXIN2, ZNF573, NIF3L1, IBA57, MRM1, UNC93A, TSEN2, TSPAN2, ADPRM, ZMYND11, ZFAND5, ZNF414, TCEAL5, SNX21, NBN, TK2, RNF152, ZKSCAN3, AMPD3, CSRNP1, MEIS1, GJB3, MAP3K8, WWP1, RPAP2, ID2, HGS, PROCA1, SLC40A1, ZNF350, ZBTB34, ING4, CCDC88B, NEBL, RUFY2, ZNF658, LZTFL1, NT5DC1, JADE1, PTPRR, PDE4DIP, PDE9A, TBC1D2, CREM, EVC, DCLRE1A, ZNF638, ZBTB40, GOLGA1, MAP3K14, SUSD4, GCLM, SRP68, ZMYM6, ATP6V0A2, SIAE, LRP8, PRDM11, ZFTRAF1, CEP44, ZNF627, PAQR5, PLA2G12B, ZNF7, EPOR, TRIM45, PIGW, CCN1, RNF19A, NR4A3, ASCL2, HID1, HSPA1A, SIPA1, LYN, ZBED8L, NFKBIZ, RAC2, NIN, HOXA3, CEP120, SAT1, ZNF212, MYC, RNF126, C10orf95, ASAP3, ZFR, TMEM25, AGO2, SLC45A3, BLOC1S4, ZNF630, MMD, PDZK1, PLK2, RELT, GAPDH, KIAA0232, FOXQ1, TRIM7, FAM53C, TXNIP, SLC23A3, KCTD11, COLEC11, GEM, ZNF839, VPS54, ILRUN, C7orf25, ADM, RMDN3, FAM89A, KCTD18, FASTKD2, NKD1, S100PBP, SUMF1, PRDM1, RNF168, RPS6KC1, TRIM47, RBM5, SNX22, PBX3, STK38L, DIRAS1, BORCS6, BMP6, ADRA2A, PLS1, F2R, ALG6, TCEAL3, TTC39B, ZNF628, PLEKHM1, ARHGAP8, TRIP11, DCP1B, C2CD5, PROCR, OTULINL, CTRL, CWF19L2, CHST12, SLC25A37, DELE1, REPS1, PRDM5, SNX5, KLC1, JAG1, MSI2, ABITRAM, ZC3H12A, JPH3, HYAL3, CYSTM1, LAS1L, ANKRD18A, FGF9, DDI2, JMJD6, RIPK1, BANK1, DAPK3, SACK1B, ADAM8, PEX12, ZNF398, RBPMS2, OMA1, ZNF23, UBE2E3, PAPLN, ZNF446, PNPLA6, PCNA, PPARA, HNRNPM, AHRR, MBOAT1, MPST, SYNRG, GGNBP2, KREMEN2, COQ3, FAM20C, CASKIN2, PWWP2B, FKBP2, MKS1, KLF5, PLAGL2, BCL2L14, PPP1R8, KRT14, HOXC10, RTF2, ICE2, PBLD, DUSP1, PLPPR2, SP8, CTIF, ZNF30, RAB11FIP5, CXCR4, PKMYT1, TCF7, C1orf54, SP4, ZSCAN26, WDR55, TTC4, WASF1, KANSL1, CBX8, GSTM3, DLL3, CYLD, ZNF620, RIPOR1, TMEM243, TUBA4A, NFYC, MTHFD1L, LDLR, TRIM72, SYNGR1, AKTIP, HES5, MB21D2, LRRC51, PDIK1L, ADAT2, ABCA5, WRN, C2CD4C, ING1, STC2, PHLDA1, ITPRIP, ETFDH, ZNF33A, RPLP0, CUL1, RASD1, PGBD1, YPEL2, TLX2, HES2, TMUB2, ZNF222, CEACAM20, UFL1, PEX11B, RABL3, UQCC1, IL18BP, RAB1A, FANCI, JUNB, GDI1, PHF20L1, KCNJ16, ENC1, LENG1, EREG, PDP2, HMGN2, USP47, LRFN4, TMEM171, SIRT5, ACTG1, DEAF1, MFNG, DTWD1, ZSCAN12, LCOR, TCHP, BUD13, PLAC8, RAPGEFL1, TVP23B, TMEM17, WDR5B, FAM222A, C11orf24, GSKIP, UBE3A, LANCL2, MLX, HNRNPH3, SDCBP, KAT6B, SLC38A2, CENPF, NOS2, HSPA4L, CYP1A1, OPALIN, PRSS35, MANF, CEP57L1, ZNF445, TSEN15, HBEGF, DIDO1, RGS16, KLHDC9, ANKAR, ATF5, MICB, TGFB1, EPC1, TBC1D31, MYLIP, FGF10, TSHZ1, FOXO1, PCSK9, RANBP9, SNX10, GPAM, LRRC27, TUBD1, EXO1, ATP9B, FUT2, PPARGC1B, ANGEL1, ST3GAL2, BNIP1, TAF1L, CASP10, ORAI2, TBCC, SLC31A2, FOXK2, AGAP3, ARMC5, PER1, KIF20A, CSTF2, MICAL2, ZC3HC1, ANKRD37, RBM17, OR5V1, PARK7, CDRT4, GNAL, RHOF, TICAM1, SMO, PDE4A, GSTT2, ETFB, METTL25, SUSD3, TSC22D3, CCDC14, RBM28, ZNF318, CD96, SARM1, PGM2L1, TMEM242, PATZ1, TCP10L, RBAK, ISG20, GMDS, NAGS, ERCC5, YRDC, ZC3H6, OGA, ASIC1, SIAH2, KLF10, DFFB, NUAK1, ZRANB2, RGCC, BRCA1, ID1, SIRT6, ARHGEF9, PLAUR, DST, CHST7, AP3M2, ENTREP3, ATAD5, PTPRE, SOX8, PROX1, MIS18BP1, SDR42E1, SH2D3A, PLIN2, MRTFA, AMPD2, FOXJ1, COL3A1, CLEC3B, ADGRL1, DAXX, CACNB1, ZFYVE28, SMPD2, TTF1, METTL21A, LRRC61, KIF15, SPRY1, MPHOSPH9, CCNQ, HLF, USP45, ING3, BORCS5, PPARG, IFIT2, MACROD2, TPCN2, TSC22D4, FNDC4, DNAJB1, LIPT1, TTC21A, RHBDD1, STK33, EPC2, EFNA4, GNG8, TRAPPC10, KLF6, SPRY4, SGSM1, CEP290, ATG4D, FOXA1, DDIT4, POFUT3, FANCE, KHDC1, KLRG1, TNFRSF10B, HIF3A, CISH, ZBTB24, SH2D2A, MED23, ZNF33B, BLM, ALDH5A1, ZNF746, TIGD7, CHCHD7, MGAT1, COQ7, PML, LARP6, MAP7D1

Column: pone.0066307.s001.txt--GeneName
Caption: and with a fold-change (FC) ≥1.4 in either direction (up-regulation or down-regulation) were prioritized (**tables S1**)  PTG vs. MED-CTL differentially expressed probes. (TXT)  Click here for additional data file
Genes (1080): B3GNT4, SENP7, VRK2, RYBP, KLF2, IBA57, ZSCAN12, CAMSAP1, SRP68, TENT5B, HMG20A, RPA2, PPCS, RGCC, MKS1, MFSD2A, AFF4, RRAD, EIF5A2, CCN1, CEP44, NLRX1, HMGN2, TMCC2, RNF152, PRKCD, ZNF746, IGF2BP2, MIEF2, VPS33B, GET4, PDE9A, TMEM129, DST, FBLIM1, LHX6, MYC, KDM5B, ANKRD50, HES5, DELE1, ZNF350, TADA2A, ADAM8, ALG6, KCNG3, KANSL1, HAUS6, SLC38A2, RUNX1, WNT11, PTGR3, POF1B, JADE2, GGNBP2, TBCC, CHMP6, FGF9, PRKCZ, NAT1, MB21D2, FBXL12, FKBPL, KREMEN2, ANGPTL1, RASD1, ETNK1, PRNP, PEX16, ELK4, MMP9, WDR25, CTIF, PPCDC, GATM, VIM, TENT4A, CDH6, VRTN, SHROOM2, ZNF552, DHX35, BMPR2, SFXN2, C9orf85, COMMD7, LMBR1L, AMPD2, DCUN1D3, HNF1B, CCNA2, CYB5D2, RNF10, FAM110A, ZNF646, TRAPPC12, PRDM11, ZMYND11, XYLT1, MIS18A, TCF7, TBC1D16, TGFB1, HMOX2, PRDM1, FOXQ1, TCEAL5, SLC6A12, POP4, PKMYT1, AVPI1, JMJD6, TRIM15, MOB3C, IER5, PHF23, PLK3, RFX5, TAPBPL, GADD45G, ANKRD27, TMEM171, HSPA2, BTG2, RBM17, STAM2, UBE2G1, CDK5R1, ADRA2A, CD96, CCRL2, TNFRSF10A, RHBDD1, ENC1, RNF126, CCDC120, TCP10L, TTC39B, ZNF658, MTRF1, TPST1, CHCHD7, PROC, SNX5, KCTD15, TRIM68, EMP1, PRRT3, CCL20, THEMIS2, ERMARD, OTULINL, SIAE, MYO19, HMGXB4, IFT38, IL17B, RGS2, NCOA7, ZNF496, KAT6B, KLF13, ERCC5, TMEM242, EPOR, ZNF691, ADPRM, PTGS2, CORO2A, RABEP2, ADAMTS4, CD59, RSPH3, ARID5A, LIPT1, TSEN15, RHOF, HES2, NR4A3, JPH3, KCNG1, CSRNP1, ANKRD37, TMEM128, RXYLT1, RPL7A, SNTB1, LAT2, OPN3, SLC25A23, GDI1, FKBP2, RANBP10, CCDC85B, ZNF488, POLL, UBE2K, RPS25, TXNRD2, SLC45A3, RCOR1, MANF, GPRC5A, DNAJB1, GTF3C2, ZSCAN26, GNL3L, GLDN, MINDY3, CDR2L, C17orf67, MPHOSPH9, TSPAN2, THBD, BUB3, TRERF1, CACNB1, ZNF630, ITPR1, AGO2, LRFN4, DEAF1, SYTL5, TK2, PDE4A, PFKFB2, ZCCHC4, ZNF619, PITPNM2, SPDYE1, ZBTB3, KIAA0930, TMEM151A, EPB41L1, SLCO4A1, WNT1, SPSB2, JUND, TIGD1, PEF1, ZSCAN16, ARMC5, VPS29, DPH5, ZNF232, MBD6, HEMK1, ZNF414, TACO1, BRCA1, LRRC57, UBE2Q1, ID1, NOP53, HSPA4L, ISM1, ZGPAT, DUSP1, USP6, ZFYVE21, PMS2, ZNF8, C11orf24, BBC3, PARK7, BCL2L14, C1orf210, MSX2, TAB1, ITPRID2, SETD4, DLG2, POLD3, FOXF2, HOXC10, PLCL2, PMAIP1, PLAUR, DLX4, PLEKHJ1, LENG1, PCSK9, AMPD3, C4BPB, MED9, RIBC1, MAFF, CC2D1A, ITIH5, C10orf95, DAXX, PDIK1L, TPCN2, CTRL, ZAP70, GJB3, SBF2, TRAF3IP3, USP38, GLI1, MMD, CSTF2, SLC38A12, ZNF425, FAM53C, KAT5, TRPA1, SLC2A4RG, BKGD, LRP8, TNFSF4, GLS, DIDO1, PLEKHA4, C12orf60, FOXRED1, SAV1, SH3PXD2A, RNF186, AKTIP, TARS2, MYLIP, FBXW4, SLC25A33, ITPK1, ARID1A, STOX1, CDKN1A, UQCC1, ZC3H6, KCTD20, PTGER2, BCCIP, RNF115, ING1, LIPG, PACC1, DHX37, LIN52, TOR2A, DTYMK, ZNF502, CYP2B6, MAP3K14, SPEN, ZNF7, PLEKHM1, ISCA1, SYNJ1, RWDD2A, BLM, GMNN, PGF, LRRC40, PHF13, COL3A1, KLRG1, UBTF, FZD1, ERICH5, TXNIP, SPRED1, AGPAT4, MAFG, ANKRD10, ANKRA2, USP35, OSR2, STPG1, IRS2, FERMT3, ZCCHC14, TRIM47, ZNF30, RAB36, BTNL3, IFNLR1, CTTNBP2, ABCC6, IQCK, GNA13, ENPP5, FBXL15, CSNK1G3, SMO, C17orf75, COQ9, NMI, COQ7, PML, WWP1, BAG3, RAB11FIP5, PPIP5K1, TRIP11, LRRC27, BORCS5, KLF6, HSF1, SLC31A2, RNF19A, SLC41A1, WDR55, OSBPL6, SPTLC3, KCNK6, ITPRIPL1, AXIN2, ARHGEF5, CRTC2, PHLDA1, BTN2A2, CSRNP2, RPS6KC1, TAF5, DIRAS1, MIMS1, FANCC, DAPK3, ZNF597, EOLA2, CEP63, NR3C1, PEPD, ZFPL1, COQ3, THAP11, SLC40A1, EDC3, LOXL3, PPP1R15A, DNAJB12, NEK3, SIDT1, TICAM1, TUBD1, C2CD2L, ZNF572, UNC93A, MTIF2, COX6B2, DMXL1, ING3, YRDC, IRF5, C8orf58, CKAP2L, LRRC45, TAX1BP3, PTPRR, TPST2, SPACA9, TAMM41, EXO5, VPS37B, PRRX2, ZNF710, ARL5B, RPL28, MTNAP1, AGAP3, KRIT1, RPL9, SPRY4, SH2D4A, HSPA6, BUD13, HSPA1A, MRM1, HKDC1, C1QA, RNF168, NPHP1, NUF2, NR1D1, BLOC1S4, SPRY1, NRN1L, BIK, LONP2, VPS4A, RELT, C1orf54, SUSD4, AARS2, EIF2A, TACR1, SLC5A12, RCCD1, MAP1LC3B, C7orf25, ABCC9, SP4, ZFTRAF1, SLC36A4, PDE6D, CYP1A1, SARM1, CISH, NDC80, ANKRD49, C1orf74, MEX3C, TADA1, ZNF627, DMAC1, GRAMD1B, NR4A2, RTF2, SAT1, EGR4, IKBKB, KRTAP4-7, ANKRD6, MLX, NUP58, FOSL1, OR5V1, KCTD11, DOK7, CHST7, CDR2, TMPRSS13, MCTP2, JOSD1, METTL25B, ZNF609, ZBED8L, DET1, NANOS3, ADORA2B, CPSF4, PTPN4, RND3, ELAVL1, ATP9B, DUSP10, TCEAL3, ADAMTS13, SPTY2D1, SFR1, TNFRSF10B, FER, FAM89A, PLS1, FRMD6, DHODH, TXNDC5, P2RX5, NFKBIE, ANO8, GNB1L, PLAC8, PPARG, USP47, DOCK5, C6orf89, ERRFI1, DFFB, MMAB, PPFIA3, DUSP2, POLR3B, DLX2, GTPBP8, PRX, ZFP36L1, HLA-C, PTPRH, WDR5B, USP31, FBXW11, RHNO1, HILPDA, SLC24A1, POLR3H, ZNF688, LRP10, TTC21A, CAMTA1, PCBD2, NSFL1C, OGA, ZDHHC17, CLP1, TRAF4, CD163, KMT5B, ECSIT, EPC1, ZNF112, ABCD4, ING4, FAM222A, KBTBD4, HIF3A, WWP2, RNF26, PMP22, ASPSCR1, MPST, WDR3, FYB2, NOXO1, CACNA2D4, DZANK1, FAM20C, ZSCAN25, USP32, AKIP1, KLF9, TLX2, PGM2L1, ADGRL1, CIRBP, IGSF22, LRRC8E, PIP4P2, ZNF655, TRAK1, ELF3, LCOR, WASF1, WDR73, NEDD4L, PPP1R13B, SYT15, SPIRE1, ETFDH, TMEM52, BTG3, KRTAP2-4, LRIG3, METRNL, APC2, MTHFD1L, PRIM1, SIM2, RAB31, BICD1, HINFP, ANKRD1, ACAA2, CCDC15, AMIGO2, FOXO1, FSTL3, PPP1R3F, CBL, SIAH2, FAM135A, CDRT4, PRSS22, MNX1, ZC3HAV1, SNX22, NMRK1, FBXO8, CDKN2D, CLDN3, SGSM1, CNTN2, PDP2, ETV5, MCM5, PRKCQ, LGSN, TMEM17, LHX2, SHCBP1, GDA, SLC2A8, NUAK1, SNX16, PHF1, SH3YL1, KLHDC8B, NR2F2, ST3GAL2, TIPARP, SMG8, PPARA, RECQL5, PM20D2, CXCR4, ADARB1, NACC2, PIM3, NR4A1, SCAF8, ANKAR, ZNF268, SEMA4C, MRPL15, CASKIN2, KLHL18, PTPN14, MED8, CEP250, DCP1A, HENMT1, LRRC73, FOXJ1, TSR2, KRT34, CRY2, CHST14, PAPOLA, PAQR5, BHLHA15, TRIM7, DNTTIP1, KIF3C, TENT5A, CXCL3, NEK8, PUS3, TSC22D3, ERLIN2, KLF10, SNAPC5, RAB1A, STK38L, CLBA1, SSTR2, GAPVD1, ANKS1A, YY1AP1, OXSM, PTPN3, SLC30A1, STX4, NCSTN, HPS4, PANK2, CAMLG, MED23, NFYC, IRAK1BP1, IL6, JUNB, PHF20L1, JRK, ADGRG5, BHLHE40, ZC3HC1, FKRP, FANCE, CACNA1G, ACP6, KIF26B, GPAM, STX5, PRSS16, ZFX, TRAM2, HEXIM2, RPS6KB1, CLEC3B, PLEKHH3, B4GALT5, LIN28B, STK11IP, SMAD1, UFL1, JADE1, ARHGEF9, PDLIM5, TMEM101, ETS2, CLIP2, TLCD5, CASP10, MAP3K8, CRABP2, TBC1D24, TFEB, MRPL35, CYSTM1, OGDH, RREB1, THOC6, OMA1, RPLP0, ZNF398, LARP6, KALRN, BIN1, LNX1, LONRF3, ZBTB7A, ZCCHC9, TMEM243, ZBTB11, WDR26, RUFY2, PEX11B, MATCAP2, PEX2, PINX1, ARHGAP8, SOX8, RC3H2, ZFP69B, PPARD, AHRR, CCDC102A, GOLGA1, TCIM, TMEM88, KIRREL1, ABCD3, TNFRSF21, PLPPR5, CREM, ABHD14B, EXO1, KLHL7, UNC13B, CEBPA, NUDT2, STARD4, RAB33A, TAL1, TSHZ1, TVP23B, TIGD6, ZFP36, NAB1, SIPA1, USP3, ZNF18, CNTN4, SUMF1, KLC1, TAMALIN, BCORL1, ZNF628, RXRB, KLF4, MTHFD2L, CBX8, ZNF639, PRPF6, MICB, AAAS, TBC1D10A, DNAJB6, KDM8, FRMD4A, HBEGF, STC2, TNS4, GAREM1, ASPHD2, MSI2, TENT5C, PTPN11, GARNL3, PRICKLE2, RIC1, PAXIP1, ARRDC2, TPRA1, CLPP, HYAL3, BAX, GADD45A, NANOGP8, JAG1, BMAL1, ZFAND5, RGS16, NDUFAF5, HERPUD2, TMEM25, SEC14L2, ZSCAN21, LRRC61, SNAPIN, C1orf50, SFMBT1, CDKN2C, ZNF445, UBE2F, KIAA1328, TCHP, SNX25, AKIRIN1, ATF5, TRIB1, LCA5, CEP57L1, NHEJ1, LZTFL1, KIAA0513, ZNF518A, PLK2, CRYBG2, RCAN1, EPN2, MAP7D1, IP6K1, PTPRE, EMC1, C2CD4C, KHDC1, NAP1L2, NIF3L1, RNF112, PLA2G12B, TEFM, C21orf91, SYNGR1, BDNF, MFNG, HTRA2, NECTIN3, TMEM140, VPS26C, IRF6, COX5A, BTG1, WDR53, EFNB2, MKNK2, CHMP2B, ZBTB46, ORC1, LSS, PBLD, ISG20, AAMDC, F2R, ZNF556, ADIPOQ, TUBGCP3, SHROOM3, SH2B3, LDLR, PCNX1, CCDC90B, ATF3, RGPD5, GTF2H1, HIP1R, DCHS1, WDR20, PER1, SLC25A29, TRIM45, AXIN1, CDC42EP2, SLC35G2, USP4, FCHSD2, PARD3, ARHGEF3, SNX21, BMP2, ZKSCAN2, SOWAHA, PPA1, LIG4, FBXO31, CGAS, SDCBP, XK, METTL21A, LRRC51, KCTD10, CASC3, THAP2, RNF32, NFE2L2, ZNF839, C2CD2, PLAG1, C9orf43, KLF5, KCNJ16, BTN2A1, TUBA4A, MRPS31, APLN, ZBTB40, CCDC177, FASTKD2, TTL, LIG1, HOXC13, FBXO25, BNIP1, MYO6, CENPF, CATSPER2, ABITRAM, DCLRE1A, SFN, PATZ1, KLF16, DDI2, MCL1, DCP1B, TEX10, SUFU, EPC2, TTF1, ACO2, ZNF212, NAB2, ITGB8, MAFK, MITF, TCEAL6, KLHL42, LAS1L, SGTB, CDC42, CDC16, BCL2A1, NAT10, CREB3L4, KIF20A, ZNF222, ZKSCAN3, C1orf116, MICAL2, CDT1, SHB, HIVEP1, ZFYVE28, TSC22D4, HOXB2, SMIM7, NAGK, CHAF1B, KLF11, IL18, ASB8, PTPN12, CENPC, ITPRIP, ASCL2, MYLK2, THTPA, GSKIP, PLIN2, PEX12, WIPF1, PALM, MYO1E, MAP3K6, PLEKHO2, ZNF668, TMEM102, BICD2, UNG, KLHDC9, PCGF3, GEM, NAGS, ZC3H12A, PITPNA, TMEM68, YAF2, HCAR3, TNFRSF11B, BASP1, ZNF341, TRIM9, PPTC7, POU6F1, SH2D2A, FAM20B, MNT, STK33, TPBG, PROCA1, VXN

Column: pone.0066307.s003.txt--GeneName
Caption: fold-change (FC) ≥1.4 in either direction (up-regulation or down-regulation) were prioritized (tables S1, S2, **S3**)  PTG vs. PT differentially expressed probes. (TXT)  Click here for additional data file
Genes (28): TACR1, OR51B4, L1CAM, PTN, CNTN2, CCL23, HCFC2, ZBTB24, CD36, BORCS6, GABPB2, VN1R1, CCDC50, HNRNPM, METTL27, ITIH5, RNF32, FCRL2, BECN1, GCLM, ABRAXAS2, B3GNT4, SPRYD7, NIN, HOXB3, CD93, KRTAP19-1, SCTR
